Gene lists read by software from the paper's tables and supplementary files (Rummagene). Names were converted to human gene symbols, whatever the organism studied; row order is not kept.

Genes (10): LIF TNFAIP6 EMILIN2 IGFBP3 IL12B CSF1 THBS1 FST ADAMDEC1 ICAM1
Column: v1.xml-Table_1-UniProt_ID

Paper: PMC8034805
